Paper: PMC3401681
Source: Rummagene, which extracts columns of genes from supplementary tables. Genes are given as human symbols even where the study used another organism, and not in the table's order.

Column: v1.xml-Table_1-Receptors
Genes (18): CCR2 CXCR4 CCR8 CCR10 CCR5 CXCR3 XCR1 CCR1 CX3CR1 CCR6 CCR4 CXCR6 CCR7 CCR3 CXCR2 CXCR5 CXCR1 CCR9
